Paper: PMC7596746
Source: Rummagene, which extracts columns of genes from supplementary tables. Genes are given as human symbols even where the study used another organism, and not in the table's order.

Column: fonc-10-581985.nxml--Gene
Caption: clustering coefficient was 0.45. The results of computed hub genes were shown in the **Table 2**  The statistical results of connectivity degrees of the PPI networkLORFLGKRT5CDSNDSG1DSG3KRT1IVLEGFR
Genes (8): DSG3, IVL, FLG, CDSN, DSG1, KRT5, KRT1, EGFR
